Paper: PMC5084673
Source: Rummagene, which extracts columns of genes from supplementary tables. Genes are given as human symbols even where the study used another organism, and not in the table's order.

Column: CAS-107-1527-s004.xlsx-supplementary_data_2-Gene_expression_data_of_hippo_pathway_molecules_neuroendocrine_markers_and_the_myc_family_in_41_NSCLC_cell_lines
Caption: Table S2. Gene expression data of Hippo pathway molecules, neuroendocrine markers, and the myc family in 41 non‐small‐cell lung cancer cell lines  Click here for additional data file
Genes (52): AFP, AJUBA, AMOT, AMOTL2, AREG, ASCL1, B3GAT1, BIRC2, BIRC5, CCN1, CCN2, CCND1, CCND2, CCND3, CHGA, DCHS1, DCHS2, ENO2, FAT2, FAT3, FAT4, FGF1, FRMD1, FRMD6, GLI2, ITGB2, LATS1, LATS2, MOB1B, MST1, MYC, MYCL, MYCN, NCAM1, NF2, NKD1, RAB3A, SAV1, SNAI2, SOX2, SV2A, SYP, TEAD1, TEAD2, TEAD3, TEAD4, TP73, TTF1, WTIP, WWC1, WWTR1, YAP1

Column: CAS-107-1527-s006.xlsx-supplementary_data_4-Table_S4
Caption: Table S4. Expression data of genes listed in Table 7 in 15 high‐grade neuroendocrine tumor cell lines  Click here for additional data file
Genes (38): AJUBA, AMOTL2, C11orf71, C1orf53, CADM4, CLU, CSKMT, EGR1, ELL3, FAHD2B, FAM131C, FOS, GLYCTK, HMGCS1, ID1, IDI1, INSIG1, JMJD7-PLA2G4B, LDHA, LRP1, MAFF, MEGF6, MLLT11, MYL9, PPP1R15A, PTRH1, RAB3A, RCC1, RHBDF1, RND3, SMAD9, SORL1, SYNE2, TNFAIP8, TUBB3, VLDLR, WTIP, YAP1

Column: CAS-107-1527-s003.xlsx-supplementary_data_1-Gene_expression_data_of_hippo_pathway_molecules_neuroendocrine_markers_and_the_myc_family_in_15_cell_lines
Caption: Table S1. Gene expression data of Hippo pathway molecules, neuroendocrine markers, and the myc family in 15 high‐grade neuroendocrine tumor cell lines  Click here for additional data file
Genes (57): AFP, AJUBA, AMOT, AMOTL1, AMOTL2, AREG, ASCL1, B3GAT1, BIRC2, BIRC5, CADM1, CCN1, CCN2, CCND1, CCND2, CCND3, CHGA, DCHS1, DCHS2, ENO2, FAT1, FAT2, FAT3, FAT4, FGF1, FRMD1, FRMD6, GLI2, ITGB2, LATS1, LATS2, MOB1A, MOB1B, MST1, MYC, MYCL, MYCN, NCAM1, NF2, NKD1, RAB3A, SAV1, SNAI2, SOX2, SV2A, SYP, TEAD1, TEAD2, TEAD3, TEAD4, TP73, TTF1, WTIP, WWC1, WWTR1, XIAP, YAP1
